Paper: PMC12360568
Source: Rummagene, which extracts columns of genes from supplementary tables. Genes are given as human symbols even where the study used another organism, and not in the table's order.

Column: pone.0329501.s001.pdf-0-Gene_Name
Genes (5): SLC29A2 BAK1 HPRT1 BCL2 GAPDH
